Paper: PMC11605793
Source: Rummagene, which extracts columns of genes from supplementary tables. Genes are given as human symbols even where the study used another organism, and not in the table's order.

Column: ACR-76-1626-s001.docx-0-Set; ACR-76-1626-s001.docx-1-Set
Genes (17): PSMD1, RPS13, RPS15, RPS16, RPS17, RPS18, RPS19, RPS20, RPS21, RPS23, RPS24, RPS25, RPS26, RPS27, RPS28, RPS29, RPS5
